Gene lists read by software from the paper's tables and supplementary files (Rummagene). Names were converted to human gene symbols, whatever the organism studied; row order is not kept.

Genes (65): AKT1, BNIP1, TRADD, BCL2, CD40, APAF1, TP53, TNFRSF25, NOL3, BNIP3L, CARD8, CASP6, TP73, TNFSF8, NAIP, GADD45A, FASLG, CASP9, TNFRSF21, BAG1, CASP10, HRK, IGF1R, DAPK1, NOD1, BCL10, BCLAF1, BCL2L2, MCL1, BNIP2, CASP5, TNFRSF9, CRADD, RIPK2, CFLAR, BRAF, CASP8, BIRC6, TNFSF10, TNF, BCL2A1, CD70, CASP7, BCL2L10, CARD6, BAX, BAG3, CASP1, BIRC3, ABL1, BCL2L11, DFFA, TNFRSF11B, CIDEB, XIAP, CASP4, BIRC2, TNFRSF1A, BAK1, FAS, BIK, CASP3, TP53BP2, CD40LG, BID
Column: APJCP-20-1457.nxml--Gene_symbol
Caption: altered expression included TNF/TNFR family members, such as FASLG, LTA, TNF, TNFRSF10A, and TNFRSF21 (**Table 2**)  A Complete List of Apoptotic Genes’ Expression Alteration in HepG2 Cell LineAKT1BAG3BCL2A1BCL2L10BCL2L2BCLAF1BIRC2BIRC3NOD1CASP3CASP5CASP7CD40FASLGTNFTP53ABL1APAF1BAG1BAK1BCL10NAIPXIAPBNIP2BNIP3LCASP4CASP6CASP9CRADDDAPK1FASHRKBAXBCL2BCL2L11BIDBIKBIRC6BIRC8BNIP1BRAFCARD6CARD8CASP1CASP10CASP8CD40LGCFLARCIDEBDFFAGADD45AIGF1RMCL1NOL3RIPK2TNFRSF11BTNFRSF1ATNFRSF21TNFRSF25TNFRSF9TNFSF10CD70TNFSF8TP53BP2TP73TRADD

Paper: PMC6857876
